Paper: PMC12243327
Source: Rummagene, which extracts columns of genes from supplementary tables. Genes are given as human symbols even where the study used another organism, and not in the table's order.

Column: 12890_2025_Article_3788.nxml-Table_3-Target; 12890_2025_Article_3788.nxml-Table_4-Docking_target
Genes (6): GRB2, HIF1A, HSP90AA1, MTOR, NOS3, TLR4
